Paper: PMC4978201 (part 2 of 2)
Gene lists read by software from the paper's tables and supplementary files (Rummagene). Names were converted to human gene symbols, whatever the organism studied; row order is not kept.

Column: mmc3.xls-Protein_Concentration-ENSG
Caption: The protein concentration data, after removing genes with more than 1 missing value per replicate, followed by log base 2 transformation of the data
Genes (2071): A1BG, AAAS, AAMP, AARS1, AASDHPPT, ABCA1, ABCB7, ABCD1, ABCD3, ABCF2, ABRACL, ACAA2, ACAD9, ACADM, ACADVL, ACAT1, ACAT2, ACBD3, ACLY, ACOT9, ACOX1, ACP1, ACSL4, ACTB, ACTBL2, ACTG1, ACTL6A, ACTL6B, ACTN1, ACTR1A, ACTR1B, ACTR2, ACTR3, ACTR3B, ACTR3C, ADGRE5, ADH5, ADK, ADNP, ADPGK, ADSL, AFM, AGPS, AHCTF1, AHCY, AHNAK, AHNAK2, AHSA1, AIMP2, AIP, AK1, AK2, AK4, AK5, AKAP1, AKAP12, AKR1B15, AKR1C1, AKR1C2, AKR1C3, AKR1C4, AKR1D1, AKR7A2, AKR7L, AKT1S1, ALCAM, ALDH18A1, ALDH1A1, ALDH2, ALDH3A1, ALDH3A2, ALDH3B2, ALDH7A1, ALDH9A1, ALDOB, ALDOC, ALKBH5, ALYREF, ANAPC7, ANKFY1, ANP32A, ANP32B, ANP32D, ANP32E, ANXA1, ANXA11, ANXA13, ANXA3, ANXA4, ANXA5, ANXA7, AP1B1, AP1G1, AP1M1, AP2A1, AP2A2, AP3B2, AP3D1, APEH, APMAP, APOC3, APOE, APOH, APOO, APOOL, APRT, AQR, ARCN1, ARF3, ARF4, ARF5, ARFGAP2, ARHGAP1, ARHGAP17, ARHGAP44, ARHGDIA, ARHGEF1, ARIH2, ARL6IP1, ARL6IP5, ARL8B, ARMC6, ARPC1A, ARPC1B, ARPC2, ARPC3, ARPC5, ARPC5L, ASPH, ATAD3C, ATG3, ATG7, ATIC, ATOX1, ATP1A1, ATP1A3, ATP1B1, ATP2A2, ATP2B1, ATP2B4, ATP4A, ATP5F1B, ATP5F1C, ATP5F1D, ATP5IF1, ATP5ME, ATP5MF, ATP5MG, ATP5MK, ATP5PB, ATP5PD, ATP5PO, ATP6AP2, ATP6V0D1, ATP6V1A, ATP6V1B2, ATP6V1E1, ATP6V1G1, ATP6V1G2, ATP6V1H, ATR, ATXN10, AUP1, B4GALT1, BAG1, BAG2, BAG3, BANF1, BASP1, BAX, BAZ1A, BAZ1B, BCAS2, BCCIP, BCKDHA, BCKDHB, BCLAF1, BKGD, BLMH, BLVRA, BLVRB, BMS1, BOD1L1, BOLA2B, BPNT1, BPTF, BRIX1, BROX, BSG, BST2, BTF3, BTF3L4, BUB3, BUD31, BYSL, BZW1, BZW2, C11orf58, C12orf57, C1QBP, C8orf33, C9orf40, CACYBP, CAD, CALM1, CALM2, CALM3, CALR, CAMK2A, CAND2, CAP1, CAPG, CAPNS1, CAPNS2, CAPRIN1, CAPZA1, CAPZA2, CAPZB, CARD6, CARHSP1, CARM1, CAST, CAT, CAV3, CAVIN1, CAVIN3, CBR1, CBR3, CBS, CBX3, CBX5, CCAR1, CCAR2, CCDC124, CCDC47, CCDC50, CCDC51, CCP110, CCT2, CCT3, CCT4, CCT5, CCT8, CD9, CD99, CDA, CDC123, CDC27, CDC37, CDC42BPB, CDC5L, CDC73, CDH2, CDK1, CDK12, CDK14, CDK2, CDK3, CDK4, CDK6, CDKN2B, CDV3, CEBPZ, CENPV, CEP164, CEP290, CERS2, CFI, CFL1, CHCHD2, CHCHD3, CHD4, CHD5, CHERP, CHLSN, CHMP4A, CHMP4B, CHMP5, CHORDC1, CIAO2B, CIAPIN1, CIP2A, CISD1, CISD2, CKAP4, CKAP5, CKB, CKS1B, CLASP2, CLCC1, CLIC1, CLIC4, CLINT1, CLK3, CLNS1A, CLPP, CLPTM1L, CLTB, CLTC, CLTCL1, CLUH, CMAS, CMPK1, CNDP2, CNN3, CNOT1, CNOT12, CNOT9, CNP, CNPY2, COL12A1, COL3A1, COL5A1, COLGALT1, COMMD9, COPB1, COPB2, COPE, COPG1, COPS2, COPS3, COPS4, COPS5, COPS6, COPS7B, COPS8, COPZ1, COQ9, CORO1B, CORO1C, COTL1, COX20, COX4I1, COX5A, COX5B, COX6A1, COX6B1, COX7A2, COX7A2L, COXFA4, CPNE3, CPNE4, CPNE5, CPNE7, CPPED1, CPSF2, CPSF6, CPSF7, CPT1A, CPT2, CRIP1, CRIP2, CRK, CRKL, CRMP1, CRYAB, CRYZ, CS, CSE1L, CSNK1A1, CSNK1A1L, CSNK2A2, CSRP1, CSRP2, CSTF2, CTBP2, CTNNA1, CTNNA2, CTNNB1, CTPS1, CTPS2, CTSA, CTSC, CTSD, CTSZ, CTTN, CUL3, CUL4A, CUL4B, CWC27, CYB5A, CYB5B, CYB5R1, CYC1, CYCS, CYRIB, CZIB, DAB2, DAD1, DAP, DAP3, DARS1, DARS2, DAZAP1, DBN1, DBNL, DBT, DCAF8, DCTN1, DCTN2, DCTPP1, DDAH1, DDB1, DDB2, DDOST, DDRGK1, DDT, DDX1, DDX17, DDX18, DDX20, DDX21, DDX25, DDX27, DDX3X, DDX3Y, DDX42, DDX46, DDX5, DDX51, DDX54, DDX56, DECR1, DEK, DES, DEUP1, DHCR7, DHFR, DHFR2, DHODH, DHX30, DHX9, DIAPH1, DIDO1, DIS3, DLAT, DLST, DMD, DNAJA1, DNAJA2, DNAJA3, DNAJB1, DNAJB11, DNAJC11, DNAJC21, DNAJC3, DNAJC7, DNAJC9, DNM1L, DNMBP, DNMT1, DNPH1, DNTTIP2, DPH2, DPM3, DPY30, DPYSL3, DR1, DRG1, DRG2, DSC1, DSG2, DST, DTYMK, DUSP3, DYNC1H1, DYNC1I2, DYNC1LI1, DYNC1LI2, DYNLL1, DYNLRB1, DYNLRB2, DYNLT3, EBNA1BP2, EBP, ECH1, ECHS1, ECPAS, EDC4, EDF1, EEF1A1, EEF1B2, EEF1E1, EEF2, EFHD1, EFTUD2, EGFR, EHD1, EHD2, EIF1, EIF1AX, EIF1AY, EIF2A, EIF2B1, EIF2B2, EIF2B3, EIF2B4, EIF2S1, EIF2S2, EIF2S3B, EIF3A, EIF3B, EIF3D, EIF3E, EIF3F, EIF3G, EIF3I, EIF3J, EIF3K, EIF3L, EIF4A1, EIF4A2, EIF4A3, EIF4B, EIF4E, EIF4EBP1, EIF4G2, EIF4H, EIF5, EIF5A2, EIF5AL1, EIF5B, EIF6, ELAC2, ELAVL1, ELOB, ELOVL1, ELP1, EMC1, EMD, ENAH, ENO1, ENO2, ENO3, ENSA, EPB41L1, EPHX1, EPRS1, ERAL1, ERCC4, ERCC5, ERGIC1, ERH, ERLIN2, ERMP1, ERO1A, ERP29, ERP44, ESD, ESYT1, ETF1, ETFA, ETFB, EVL, EWSR1, EXOC4, EXOSC4, EXOSC5, EXOSC6, EXOSC9, EZR, FABP5, FADS1, FAF2, FAH, FAHD1, FAM50A, FAM50B, FANCI, FAR1, FARP1, FARSA, FARSB, FASN, FASTKD4, FAU, FBL, FBLN1, FDFT1, FECH, FEN1, FERMT2, FGF2, FH, FHL1, FHL2, FHL3, FIGNL1, FIP1L1, FIS1, FKBP10, FKBP11, FKBP1A, FKBP2, FKBP3, FKBP4, FKBP8, FKBP9, FLII, FLNA, FLNC, FLOT2, FLYWCH1, FLYWCH2, FN1, FNTA, FOXK1, FOXK2, FSCN1, FTH1, FTL, FTO, FTSJ3, FUBP1, FUBP3, FXR1, G3BP1, G3BP2, G6PD, GADD45GIP1, GALK1, GALNT1, GALNT13, GALNT2, GALNT7, GANAB, GAPVD1, GAR1, GARS1, GART, GATAD2B, GBF1, GBP1, GBP3, GCLC, GCN1, GCSH, GDI1, GDI2, GEMIN4, GEMIN5, GET3, GFM1, GFPT1, GFPT2, GFUS, GGCT, GLB1, GLB1L, GLIPR2, GLO1, GLRX3, GLS, GLUD1, GLUD2, GLUL, GMDS, GMFB, GMFG, GMPPB, GNA11, GNA14, GNAI1, GNAI2, GNAI3, GNAS, GNAT2, GNB2, GNG12, GNL1, GNL3, GNPDA1, GNPNAT1, GOLGA2, GOLGA3, GOLGB1, GOLT1B, GORASP2, GOSR1, GOT1, GOT2, GPATCH8, GPD1L, GPD2, GPI, GPRC5A, GPS1, GPX8, GRB2, GRHPR, GRN, GRPEL1, GRWD1, GSPT1, GSS, GSTK1, GSTM3, GSTO1, GSTP1, GTF2F1, GTF2IRD2B, GTF3C4, GTF3C5, GTPBP4, GYS1, H1-0, H1-1, H1-10, H1-2, H1-3, H1-4, H1-5, H2AC1, H2AC11, H2AC13, H2AC20, H2AC21, H2AC25, H2AC6, H2AC7, H2AJ, H2AX, H2AZ1, H2AZ2, H2BC1, H2BC11, H2BC12, H2BC13, H2BC15, H2BC18, H2BC21, H2BC26, H2BC4, H2BC5, H3-3A, H3-3B, H3-4, H3C12, H3C13, H3C14, H3C4, H4C11, H4C16, H4C3, H4C8, HACD3, HADH, HADHA, HADHB, HARS1, HAT1, HBA2, HBB, HBD, HBE1, HBG1, HBZ, HCCS, HCFC1, HCFC2, HDAC1, HDAC2, HDGF, HDGFL3, HDHD5, HDLBP, HEATR1, HEBP1, HEXB, HEXIM1, HGFAC, HIBADH, HIGD1A, HIGD2A, HINT1, HINT2, HK2, HM13, HMGB2, HMGB3, HMGCS2, HMGN1, HMGN2, HMGN4, HMOX1, HNRNPA0, HNRNPA1, HNRNPA2B1, HNRNPA3, HNRNPAB, HNRNPCL1, HNRNPDL, HNRNPH1, HNRNPH3, HNRNPK, HNRNPM, HNRNPU, HNRNPUL1, HP1BP3, HPDL, HPRT1, HSD17B10, HSD17B12, HSD17B4, HSDL2, HSP90AA1, HSP90AB1, HSP90B1, HSPA2, HSPA4L, HSPA5, HSPA8, HSPB1, HSPBP1, HSPE1, HSPH1, HTATIP2, HUWE1, IARS1, IARS2, IDE, IDH1, IDI2, IGBP1, IGF2BP1, IGF2BP2, IGF2BP3, IGF2R, IGFBP7, IL18, ILF2, ILF3, ILK, IMMT, IMP3, IMPA1, IMPA2, IMPDH2, INF2, INPPL1, INTS3, IPO11, IPO5, IPO7, IPO9, IQGAP1, IQGAP2, IQGAP3, IRF2BP2, ISG15, ITGA5, ITGAM, ITGAV, ITGB1, ITPA, ITPR1, IWS1, JPT1, JPT2, JUP, KANK2, KARS1, KATNAL2, KCNH1, KCTD12, KCTD8, KDM1A, KGD4, KHDRBS2, KHSRP, KIF20A, KIF23, KIF5B, KLHDC10, KPNA2, KPNA3, KPNA4, KPNA5, KPNA6, KPNB1, KRAS, KRT1, KRT10, KRT16, KRT17, KRT18, KRT19, KRT2, KRT79, KRT8, KRT85, KRT9, KYNU, L1CAM, LAMB1, LAMP1, LAMTOR1, LANCL1, LAP3, LARP1, LARP1B, LARS1, LARS2, LAS1L, LASP1, LBR, LCP1, LDHB, LDHC, LETM1, LGALS1, LGALS3, LGR4, LIG3, LIMS1, LIN7A, LMAN1, LMAN2, LMF2, LMNA, LMNB1, LPL, LPP, LRBA, LRPAP1, LRPPRC, LRRC1, LRRC40, LRRC47, LRRC59, LRRFIP1, LSM12, LSM3, LSM8, LSS, LTA4H, LTF, LUC7L, LUC7L2, LUC7L3, LUZP1, LXN, LYAR, LYPLA1, LYPLA2, MACF1, MACROD1, MACROH2A2, MAGED1, MAGED2, MAGOH, MAGOHB, MAGT1, MAK16, MANF, MAP1B, MAP2K1, MAP4, MAP7D1, MAPK1, MAPK1IP1L, MAPRE1, MARCHF5, MARCKSL1, MARS1, MAT1A, MAT2A, MAT2B, MATR3, MBOAT7, MCM4, MCM6, MCM7, MCTS1, MCU, MDC1, MDH1, MDH2, MDN1, ME1, ME2, MEMO1, METAP1, METAP2, MFF, MFN1, MGST3, MIA3, MIF, MISP, MLEC, MMGT1, MOB1A, MOB1B, MOGS, MPDU1, MPHOSPH10, MPRIP, MRI1, MRM3, MRPL1, MRPL10, MRPL12, MRPL13, MRPL14, MRPL15, MRPL19, MRPL2, MRPL20, MRPL21, MRPL22, MRPL23, MRPL27, MRPL3, MRPL32, MRPL37, MRPL38, MRPL39, MRPL4, MRPL40, MRPL43, MRPL44, MRPL46, MRPL49, MRPL53, MRPL58, MRPS2, MRPS22, MRPS27, MRPS30, MRPS34, MRPS6, MRPS7, MRPS9, MRRF, MRTO4, MSH2, MSN, MT1G, MT1H, MT2A, MTA2, MTAP, MTCH2, MTDH, MTHFD1, MTHFD1L, MTPAP, MTPN, MTREX, MTRR, MTX1, MTX2, MYBBP1A, MYDGF, MYG1, MYH10, MYH9, MYL1, MYL12A, MYL3, MYL9, MYO1B, MYO1C, MYO1F, MYOF, NAA10, NAA15, NAA50, NACA, NAE1, NAGK, NAMPT, NANS, NAP1L1, NAP1L4, NAPA, NAPB, NAPRT, NASP, NAT10, NAXE, NCAPD2, NCAPD3, NCAPG, NCBP1, NCBP3, NCLN, NCSTN, NDC1, NDNF, NDRG1, NDUFA10, NDUFA13, NDUFA5, NDUFA8, NDUFA9, NDUFAB1, NDUFAF2, NDUFB10, NDUFB5, NDUFB6, NDUFB9, NDUFS2, NDUFS3, NDUFS6, NDUFS7, NDUFS8, NEDD8, NEFM, NEGR1, NELFB, NELFCD, NENF, NES, NEXN, NGDN, NHERF1, NHP2, NIBAN2, NIFK, NIN, NIPSNAP1, NIPSNAP2, NIT2, NME1, NMT1, NMT2, NNMT, NNT, NOC2L, NOC3L, NOC4L, NOL11, NOL3, NOL6, NOL9, NOLC1, NOMO1, NOP2, NOP56, NOP58, NPEPPS, NPLOC4, NPM1, NPM3, NPR3, NQO1, NQO2, NRDC, NSA2, NSD3, NSDHL, NSF, NT5DC1, NTMT1, NUBP2, NUCB1, NUCB2, NUCKS1, NUDC, NUDCD1, NUDCD2, NUDT5, NUFIP2, NUP107, NUP133, NUP210, NUP214, NUP35, NUP50, NUP85, NUP93, NUP98, NXF1, NXN, OGA, OGDH, OGFR, OGT, OLA1, OSBPL9, OSGEP, OSTC, OTUB1, OXA1L, OXSR1, P3H1, P3H4, P4HB, PA2G4, PABPC1L, PABPC4, PABPC5, PABPN1, PACSIN2, PACSIN3, PAFAH1B1, PAFAH1B2, PAFAH1B3, PAICS, PAIP1, PAK1, PAK2, PALLD, PALMD, PAPSS1, PAPSS2, PARK7, PARP1, PARVA, PARVB, PAWR, PBRM1, PC, PCBP1, PCBP3, PCMT1, PCNA, PCNP, PDAP1, PDCD10, PDCD11, PDCD4, PDCD5, PDCD6, PDCD6IP, PDE12, PDE3A, PDE4D, PDHA1, PDHB, PDIA3, PDIA4, PDIA6, PDLIM1, PDLIM5, PDLIM7, PDS5A, PDS5B, PDXDC1, PDXK, PELO, PELP1, PEPD, PES1, PEX14, PFAS, PFDN1, PFDN2, PFDN4, PFDN6, PFKL, PFKP, PFN1, PFN2, PGAM2, PGAM4, PGD, PGK1, PGLS, PGM2, PGM3, PGP, PGRMC1, PGRMC2, PHAX, PHB1, PHB2, PHF5A, PHF6, PHGDH, PHPT1, PIGS, PIN1, PIN4, PIR, PITHD1, PITPNA, PITPNB, PITRM1, PKLR, PLAA, PLCB3, PLCG1, PLG, PLIN3, PLOD1, PLOD2, PLOD3, PLP2, PLRG1, PLS1, PLS3, PMM2, PMPCA, PMVK, PNN, PNO1, PNP, PNPT1, PODXL, POFUT1, POLA2, POLD1, POLD2, POLD3, POLDIP3, POLE3, POLR1C, POLR1D, POLR1G, POLR2B, POLR2C, POLR2H, PON2, POP1, POR, POTEE, POTEF, PPA1, PPA2, PPAN, PPAT, PPIA, PPIB, PPID, PPIF, PPIG, PPIH, PPIL1, PPM1G, PPME1, PPP1CA, PPP1CB, PPP1CC, PPP1R12C, PPP1R14B, PPP1R18, PPP2R2A, PPP2R2D, PPP3CA, PPP3R1, PPP5C, PPP6C, PPT1, PQBP1, PRAF2, PRDX2, PRDX3, PRDX4, PRDX5, PRDX6, PREP, PRKAA1, PRKAA2, PRKACA, PRKACB, PRKAR1A, PRKAR2A, PRKAR2B, PRKCI, PRKCSH, PRKDC, PRKRA, PRMT1, PRMT3, PRMT5, PRMT8, PROCR, PROX1, PRP4K, PRPF19, PRPF3, PRPF31, PRPF40A, PRPF6, PRPH, PRPS1, PRPS2, PRPSAP1, PRRC2C, PRTFDC1, PSAT1, PSIP1, PSMA1, PSMA2, PSMA3, PSMA4, PSMA6, PSMA7, PSMA8, PSMB1, PSMB2, PSMB4, PSMB5, PSMB6, PSMB7, PSMC1, PSMC2, PSMC3, PSMC4, PSMC5, PSMC6, PSMD1, PSMD10, PSMD11, PSMD13, PSMD14, PSMD2, PSMD3, PSMD4, PSMD5, PSMD6, PSMD8, PSMD9, PSME1, PSME2, PSME3, PSPC1, PSPH, PTCD3, PTDSS1, PTGES2, PTGR1, PTMA, PTPMT1, PTPN1, PTPN11, PTPRF, PTPRJ, PTRH2, PTRHD1, PUF60, PUM3, PURB, PWP2, PXDN, PXN, PYCR1, PYCR2, PYCR3, PYGL, PYM1, PZP, QARS1, QDPR, RAB10, RAB11A, RAB11B, RAB13, RAB14, RAB15, RAB18, RAB1A, RAB22A, RAB25, RAB2A, RAB32, RAB39A, RAB5B, RAB5C, RAB6B, RAB7A, RAB8A, RAB8B, RABEP1, RABGAP1, RAC1, RAC2, RAC3, RACK1, RAD21, RAD21L1, RAD23A, RAD23B, RAD50, RAE1, RALA, RALGPS2, RALY, RAN, RANBP1, RANBP2, RANBP3, RANGAP1, RAP1A, RAPH1, RARS1, RBBP4, RBBP7, RBM14, RBM15, RBM23, RBM25, RBM28, RBM3, RBM34, RBMS1, RCC2, RCL1, RCN1, RCOR1, RDH11, RDX, RECQL, REEP5, RER1, RETSAT, REXO2, RFC1, RFC2, RFC3, RFC4, RFTN1, RGPD2, RHEB, RHOA, RHOG, RIMOC1, RING1, RMDN3, RNPEP, RNPS1, RO60, ROMO1, RPA1, RPA2, RPA3, RPE, RPF1, RPF2, RPL10, RPL10A, RPL10L, RPL11, RPL12, RPL14, RPL15, RPL19, RPL21, RPL22, RPL22L1, RPL23, RPL23A, RPL24, RPL26, RPL27, RPL27A, RPL28, RPL29, RPL3, RPL30, RPL32, RPL34, RPL35, RPL35A, RPL36, RPL36A, RPL37A, RPL38, RPL3L, RPL5, RPL6, RPL7, RPL7A, RPL7L1, RPL8, RPL9, RPLP0, RPLP1, RPLP2, RPRD1B, RPS10, RPS11, RPS13, RPS15, RPS17, RPS19, RPS2, RPS21, RPS23, RPS25, RPS26, RPS27, RPS27A, RPS28, RPS29, RPS3, RPS3A, RPS4X, RPS5, RPS6, RPS6KA1, RPS6KA6, RPS7, RPS8, RPS9, RPSA, RRBP1, RRM1, RRP12, RRP15, RRP1B, RRP36, RRP7A, RRP8, RRP9, RRS1, RSF1, RSL1D1, RSU1, RTCB, RTF2, RTRAF, RUVBL1, RUVBL2, S100A10, S100A11, S100A16, S100A2, S100A4, S100A6, SACM1L, SAMM50, SAP18, SAR1A, SAR1B, SARNP, SARS1, SARS2, SART1, SART3, SBDS, SCAF8, SCFD1, SCP2, SCRIB, SCRN1, SCYL1, SDAD1, SDF4, SDHA, SDHB, SEC13, SEC23A, SEC23IP, SEC24B, SEC24C, SEC24D, SEC61A1, SEC61B, SEC63, SEH1L, SELENBP1, SELENOF, SELENOK, SEPTIN10, SEPTIN11, SEPTIN14, SEPTIN2, SEPTIN7, SEPTIN8, SERPINA7, SERPINB6, SERPINB9, SERPINF1, SERPINF2, SERPINH1, SF1, SF3A1, SF3A2, SF3A3, SF3B1, SF3B3, SF3B5, SF3B6, SFN, SFPQ, SFXN3, SGPL1, SGTA, SH3BGRL, SH3BGRL3, SH3GL1, SH3GLB2, SHMT1, SIX5, SKIC8, SLC16A1, SLC25A1, SLC25A11, SLC25A13, SLC25A22, SLC25A24, SLC25A29, SLC25A3, SLC25A31, SLC25A4, SLC25A5, SLC25A6, SLC2A1, SLC39A14, SLC7A5, SLC7A7, SLIRP, SLTM, SMARCA2, SMARCC2, SMARCD1, SMARCD2, SMARCE1, SMC1A, SMC2, SMC3, SMC4, SMCHD1, SMNDC1, SMS, SMU1, SNCG, SND1, SNRNP40, SNRPA1, SNRPB, SNRPB2, SNRPC, SNRPD1, SNRPD2, SNRPD3, SNRPE, SNRPF, SNRPG, SNU13, SNW1, SNX1, SNX12, SNX2, SNX3, SNX5, SNX6, SON, SORD, SP100, SPCS3, SPTBN1, SPTLC1, SRCAP, SREK1, SRI, SRP14, SRP54, SRP72, SRP9, SRPK2, SRPK3, SRPRA, SRPRB, SRRM1, SRRM2, SRSF1, SRSF10, SRSF11, SRSF12, SRSF2, SRSF3, SRSF5, SRSF6, SRSF9, SSBP1, SSR1, SSR3, SSRP1, ST13, STAG2, STAM, STAT1, STAT3, STAT5A, STAT5B, STIP1, STK25, STK26, STMN1, STMN4, STOM, STRAP, STT3A, STT3B, STX4, STX7, SUB1, SUCLA2, SUCLG1, SUMO1, SUMO2, SUMO3, SUN1, SUN2, SUPT16H, SUPT6H, SUPV3L1, SURF4, SWAP70, SYAP1, SYNCRIP, SYNJ2BP, SYPL1, SZRD1, TAGLN, TAGLN2, TAGLN3, TALDO1, TANC1, TARDBP, TARS1, TBCA, TBCB, TBCD, TBL1XR1, TBL1Y, TBL3, TCEA1, TCEA2, TCERG1, TCOF1, TCP1, TEAD1, TF, TFAM, TFB2M, TFCP2, TFRC, TGFB1I1, TGM2, THBS1, THOC2, THOP1, THRAP3, THUMPD1, THUMPD3, TIAL1, TIMM10, TIMM13, TIMM44, TIMM50, TIMM8A, TIMM9, TJP1, TJP2, TKT, TLE3, TLN1, TM9SF1, TM9SF2, TM9SF3, TM9SF4, TMCO1, TMED10, TMED9, TMEM109, TMEM11, TMEM126A, TMEM14C, TMEM165, TMEM167A, TMEM214, TMEM33, TMEM41B, TMEM43, TMOD1, TMOD2, TMOD3, TMPO, TMSB4X, TMTC3, TMX1, TNFAIP8, TNPO1, TNPO3, TNS3, TOMM20, TOMM22, TOMM34, TOMM40, TOMM7, TOMM70, TOP1, TOP2B, TP53BP1, TPD52, TPI1, TPM1, TPM4, TPP1, TPP2, TPT1, TRA2A, TRA2B, TRAM1, TRAP1, TRIM16, TRIM25, TRIM28, TRIO, TRIP13, TRIP6, TRMT1, TRMT10C, TRMT112, TRNT1, TSFM, TSLIG3A, TSLIG3B, TSN, TSNAX, TSPO, TSR1, TTC1, TTC38, TTC9C, TTI1, TTLL12, TUBA1A, TUBA1B, TUBA1C, TUBA3D, TUBA4A, TUBB2A, TUBB3, TUBB4A, TUBB4B, TUBB6, TUBG1, TUBG2, TUFM, TWF1, TWF2, TXLNA, TXN, TXNDC17, TXNL1, TYMP, TYMS, U2AF1, U2AF1L4, U2AF2, U2SURP, UAP1, UBA1, UBA2, UBA3, UBA6, UBAP2, UBB, UBC, UBE2A, UBE2B, UBE2D1, UBE2D2, UBE2D3, UBE2D4, UBE2H, UBE2I, UBE2K, UBE2L3, UBE2M, UBE2N, UBE2O, UBE4B, UBFD1, UBL4A, UBQLN1, UBQLN2, UBR4, UBXN1, UBXN4, UCHL5, UCK2, UFC1, UFM1, UGDH, UGGT1, UGP2, UGT8, UMPS, UNC13D, UPF1, UQCR10, UQCRB, UQCRC1, UQCRC2, UQCRFS1, UQCRH, URB2, UROD, USO1, USP14, USP15, USP39, USP4, USP5, USP7, UTP14A, UTP14C, UTP15, UTP20, UTP4, VAPA, VAPB, VASN, VASP, VBP1, VCL, VCP, VCPIP1, VDAC1, VDAC3, VIM, VKORC1, VMA21, VPS29, VPS4B, VRK1, VTA1, VTN, WAPL, WASF2, WBP11, WBP2, WDHD1, WDR1, WDR12, WDR18, WDR3, WDR36, WDR43, WDR5, WDR70, WDR74, WDR75, WDR77, WNK1, WNK3, WRAP53, XPO1, XPO7, XRCC1, XRCC5, XRN2, YARS1, YARS2, YBX1, YBX3, YIF1A, YIPF5, YLPM1, YTHDF2, YWHAB, YWHAG, YWHAH, ZC3H15, ZC3HAV1, ZC3HAV1L, ZFR, ZMPSTE24, ZNF207, ZNF428, ZNRD2, ZRANB2, ZYX
